Paper: PMC4955149
Gene lists read by software from the paper's tables and supplementary files (Rummagene). Names were converted to human gene symbols, whatever the organism studied; row order is not kept.

Column: 12864_2016_2783_MOESM2_ESM.xlsx-Table_S6-Table_S6
Caption: sets obtained for the CEU population was four only (Table 1 and Additional file **2**)  Significant gene sets found using iHS scores and Daub et al. [19] approach. Threshold is set to <0.09. Table S2. Significant gene sets found using iHS scores and Gowinda approach. Threshold is set to <0.09. Table S3. Significant gene sets found using XPCLR scores and Daub et al. [19] approach. Threshold is set to <0.09. For all the population pairs, the first population is the objective one and the second, the reference. Table S4. Significant gene sets found using XPCLR scores and Gowinda approach. Threshold is set to 0.09. For all the population pairs, the first population is the objective one and the second, the reference. Table S5. Immunity related gene sets detected with the GSEA approaches. Q-value threshold is set to <0.09. Table S6. 17 significant genes related to obesity, diabetes and metabolic syndrome that were found to be under positive selection with XPCLR and iHS analysis using the list of genes derived from Bio4j. Some of them (indicated with *) have been detected in previous studies to be under positive selection, too. The threshold was calculated based on the 1 % cut off level. Genes are categorized in groups of potential risk factors, potential protective and indirect associations. Table S7. Significant genes related to obesity, diabetes and metabolic syndrome that we found to be under positive selection from XPCLR and iHS analysis using the Protein-Protein Interaction (PPI) networks from the STRING database. Five of them (indicated with *) have been detected in previous studies to be under positive selection. (XLSX 29 kb)
Genes (12): CP GATA6 GNAS GPD2 KDM3A LARS2 MEGF8 MRAP2 PIK3CB SGIP1 SOD2 VPS13B
